Gene lists read by software from the paper's tables and supplementary files (Rummagene). Names were converted to human gene symbols, whatever the organism studied; row order is not kept.

Genes (9): GABRA2, UNC80, TRPM8, KCND3, GABRA1, GABRA4, CLCN3, OTOP1, GABRB1
Column: 41467_2025_65457_MOESM4_ESM.xlsx-SuppFig_S25a-d-Unnamed_4

Paper: PMC12638827
